Paper: PMC10326020 (part 7 of 7)
Gene lists read by software from the paper's tables and supplementary files (Rummagene). Names were converted to human gene symbols, whatever the organism studied; row order is not kept.

Column: 41467_2023_39729_MOESM17_ESM.xlsx-TGFB1_UpDown-ATP8B2
Caption: post-MOBILE enrichment analysis, we ran GSEA on these pre-ranked lists of genes (Supplementary Data **14**)  Supplementary Data 14
Genes (531): ABCA6 ABR ABTB2 ACKR3 ACOT11 ACSL4 ACTN1 ADAM12 ADAM19 ADAMTS1 ADAMTS15 ADAMTS6 ADCY7 ADGRG1 ADIRF AFAP1L1 AFAP1L2 AKR1C1 ALDH1L2 ALDH3A2 ALOX5AP AMIGO2 ANGPTL4 ANO4 ANTXR2 ANXA6 ANXA8L1 AP5B1 APBB2 AQP3 ARF4 ARHGEF18 ARHGEF40 ARID5A ARL4A ARL4C ATOH8 ATOSB ATP6V0A4 ATP8A2 AVPI1 AXL B3GALNT1 B3GNT3 BAMBI BDKRB1 BMERB1 BPGM BTN2A2 C5AR2 CALR CALU CAP1 CAP2 CAPN2 CAVIN1 CCDC107 CCDC33 CCDC80 CCDC9B CCN2 CCNJL CCNP CD55 CD70 CDH16 CDH2 CDH4 CDK14 CDK18 CDKN2D CDR2 CDSN CERCAM CFAP251 CHRNB1 CHST11 CHST15 CLDN1 CLIC3 CLU CMTM3 CNFN CNN3 CNTNAP1 COL27A1 COL4A1 COL4A2 COL7A1 COL8A1 CORO1A CORO2B CORO6 COXFA4L3 CPNE2 CREB3 CREB3L2 CSRP1 CST6 CTSC CXCL1 CXCL8 CYFIP2 CYP4F11 CYTH1 DAB2 DAPK3 DAPL1 DAPP1 DBNDD2 DDAH1 DDAH2 DENND3 DGKI DHRS2 DIXDC1 DLX2 DLX3 DMBT1 DNAJB2 DNAJB5 DOCK10 DRAM1 DST DUSP2 DUSP8 EDN1 EFNA1 EHD1 ELFN2 EMP3 EPAS1 EPCAM EPHB2 EPPK1 ERRFI1 EXOSC5 FADS2 FADS3 FAM110C FAM114A1 FAM167A FAM241B FAP FAXDC2 FBLIM1 FBLN5 FBN1 FBXO2 FGD6 FGF1 FGF2 FGF5 FGFBP1 FHOD3 FLI1 FLNB FLOT2 FMN2 FMNL1 FN1 FNDC3B FNDC4 FOLR3 FRMD3 FRMD6 FSTL1 FSTL3 FXYD5 GALNT10 GALNT3 GALNT6 GAREM1 GAS6 GDF11 GDPD5 GFPT2 GJA5 GJB2 GK GPAM GPAT3 GPR161 GRAMD1B GSN HBEGF HERPUD1 HEY1 HK2 HMGB3 HMOX1 HOMER3 HOXC13 HR HSD11B1 HSD17B2 HYI ID1 ID2 IER3 IFITM10 IFNLR1 IGF1R IGFBP7 IGFL1 IGFL3 IGSF9B IKBIP IL15 IL1A IL1B IL23A IL32 IL6 IL7R ILK INAVA INPP4B INSYN2B ITGA1 ITGAV ITGB2 ITGB3 ITGB6 IVNS1ABP JAG1 JUN KDELR3 KIF3C KIRREL1 KLC3 KLF6 KLHL25 KRT6C KRT78 KRT8 L1CAM LAMA3 LAMB3 LARGE2 LARP6 LBH LCAT LCN2 LCP1 LGALS1 LHFPL6 LIF LIMCH1 LMCD1 LPAR5 LRAT LTBP2 LY6K LYLDT1 MAGED1 MAGED2 MALL MANF MAP1B MAP3K5 MARCKSL1 MATN3 MCAM MCF2 MELTF MFAP5 MICAL1 MICAL2 MISP MLLT11 MMP1 MMP14 MMP19 MMP2 MMP9 MOB3B MRC2 MROH6 MSMO1 MSN MSRB3 MT1F MVD MYADM MYD88 MYH15 MYH9 MYL7 MYL9 MYO7B NAGK NCEH1 NCF2 NEDD9 NEURL1B NKX3-1 NLGN2 NLRP1 NLRP3 NOL4L NPM3 NRIP3 NTN4 NUAK1 NUAK2 OCIAD2 ODAPH OLAH ORAI2 OVOL1 P2RX4 P4HA2 P4HA3 PAK3 PALLD PAPSS2 PARP12 PCDH1 PDCD1LG2 PDGFA PDGFB PDGFC PDLIM7 PDPN PDXK PDZK1 PEA15 PEAR1 PGBD5 PGM2L1 PGM3 PHLDB1 PI3 PIK3CD PJA1 PLA2G4A PLAC8 PLAU PLAUR PLCB4 PLCH2 PLEKHA7 PLEKHO1 PLIN3 PLK2 PLK3 PLOD1 PLOD2 PLXDC2 PMEPA1 PODXL POGLUT3 POSTN PPBP PPP2R2B PPP2R5B PRICKLE2 PRKAG2 PRR5L PRRX2 PRSS23 PSCA PSG4 PSMD2 PTGES PTGS2 PTPRF PTPRK PTPRZ1 PVR PXDC1 PXDN QSOX1 RAB27B RAB43 RABAC1 RAET1L RAPGEF3 RASGEF1B RASSF7 RBMS2 RBP4 RELB RETREG1 RFTN1 RGCC RGS2 RHBDF1 RHCG RHOB RHOC RHOF ROBO4 RPGR RRAS RRBP1 RTN2 RTN4R S100A7 S100P SACK1G SAMD11 SBSN SCARA3 SCG5 SCHIP1 SCNN1G SDCBP2 SEC24D SELENOM SEMA3C SEMA4C SEMA7A SEPTIN5 SERPINE2 SERTAD4 SH2D2A SH3TC1 SIRPA SLAMF9 SLC12A4 SLC16A13 SLC16A2 SLC1A3 SLC27A6 SLC29A1 SLC29A3 SLC35C1 SLC35F3 SLC37A1 SLC39A13 SLC41A2 SLC44A2 SLC45A3 SLC46A3 SLC4A3 SLC52A2 SLC7A11 SLC7A2 SLC7A8 SLCO2A1 SMAD6 SMAD9 SMCO4 SMOX SMURF2 SNAI1 SOCS2 SOX4 SP140 SPARC SPOCD1 SPOCK1 SPRED3 SPRR1B SPRR2G SPX SRRM2 SSR3 STARD10 STRA6 STXBP1 SULT1E1 SUSD4 SYDE1 SYNC SYNM SYNPO TAGLN TAGLN2 TCEAL3 TCP11L1 TENM4 TFAP4 TGFB1I1 TGFB2 TGFBI TGFBR1 TGM2 TGM5 TIMP2 TM4SF19 TMC6 TMCC2 TMED7-TICAM2 TMED9 TMEM132A TMEM139 TMEM154 TMEM265 TMEM40 TMEM54 TMEM92 TMEM98 TMSB4X TNC TNFAIP1 TNFAIP2 TNFAIP3 TOM1 TP53I11 TP53I3 TP53INP2 TREM1 TRIB3 TRIO TRMT6 TSPAN5 TUBB2A TUBB2B TUFT1 UACA UBTD1 UCN2 ULBP2 UTRN VASN VCAN VEGFA VIM VSTM2L WNT3 WNT5A WNT7A WNT9A ZBTB7B ZEB1 ZFP57 ZNF114 ZNF185

Column: 41467_2023_39729_MOESM10_ESM.xlsx-SupplementaryData7-IFNGPDL1sub3
Caption: IFNγ stimulation uniquely upregulated canonical downstream elements, including IRF1, interferon regulatory factor, and PD-L1 (CD2**7**)  Supplementary Data 7
Genes (125): ABHD16A ACE2 ACKR4 ACSL5 ADGRF1 APOBEC3B APOL1 APOL2 APOL3 APOL4 APOL6 ARL4C ATP2B4 BATF2 BLACAT1 BMAL1 BST2 C18orf54 C20orf141 CAND2 CASP7 CBR3 CCL2 CD274 CD47 CIITA CLIC2 CMPK2 COL1A1 CTSO CTSS CXCL10 CXCL11 CXCL9 DAAM1 DDX60L DEXI DGKG DIAPH3 DNER DOHH EFEMP1 ELFN2 ERAP2 ETV7 EXOC3L1 FAM167B FAM171A1 FBXO6 FOS GBP4 GIMAP2 GPAT3 GSAP HDAC9 HLA-DMA HSD3B7 ICAM4 IFI30 IFI35 IFI44 IFIH1 IFIT3 IFNGR1 IGFL1 IL18BP IRF1 IRF9 ITK JAK2 KIF20A KSR1 LAD1 LAPTM5 LGALS9 LYPD5 MDGA1 MOB3C MT1X MX1 NAMPT NBPF20 NEIL1 NGEF NMI OAS1 OAS2 OGFR PARP14 PARP9 PSMB9 RHBDF2 RIGI RNASE1 RNF213 RTP4 SACK1D SACK1E SAMD9L SDCBP2 SFMBT2 SFN SLAMF8 SLC44A5 SLC67A1 SLFN5 SRPX2 STAT1 STAT3 TAGLN3 TAP1 TEX29 TINAGL1 TMPRSS3 TNFRSF14 TNFRSF1B TNFRSF21 TNFSF13 TRIM15 TRIM40 UBD UBE2L6 VPS9D1 ZBP1 ZNF267

Column: 41467_2023_39729_MOESM10_ESM.xlsx-SupplementaryData7-IFNGPDL1sub4
Caption: IFNγ stimulation uniquely upregulated canonical downstream elements, including IRF1, interferon regulatory factor, and PD-L1 (CD2**7**)  Supplementary Data 7
Genes (126): ABHD16A ACE2 ACKR4 ACSL5 ADGRF1 APOBEC3B APOL1 APOL2 APOL3 APOL4 APOL6 ARL4C ATP2B4 BATF2 BLACAT1 BMAL1 BST2 C18orf54 C20orf141 CAND2 CASP7 CBR3 CCL2 CD274 CD47 CIITA CLIC2 CMPK2 COL1A1 CTSO CTSS CXCL10 CXCL11 CXCL9 DAAM1 DDX60L DEXI DGKG DIAPH3 DNER DOHH EFEMP1 ELFN2 ERAP2 ETV7 EXOC3L1 FAM167B FAM171A1 FBXO6 FOS GBP4 GIMAP2 GPAT3 GSAP H2AC18 HDAC9 HLA-DMA HSD3B7 ICAM4 IFI30 IFI35 IFI44 IFIH1 IFIT3 IFNGR1 IGFL1 IL18BP IRF1 IRF9 ITK JAK2 KIF20A KSR1 LAD1 LAPTM5 LGALS9 LYPD5 MDGA1 MOB3C MT1X MX1 NAMPT NBPF20 NEIL1 NGEF NMI OAS1 OAS2 OGFR PARP14 PARP9 PSMB9 RHBDF2 RIGI RNASE1 RNF213 RTP4 SACK1D SACK1E SAMD9L SDCBP2 SFMBT2 SFN SLAMF8 SLC44A5 SLC67A1 SLFN5 SRPX2 STAT1 STAT3 TAGLN3 TAP1 TEX29 TINAGL1 TMPRSS3 TNFRSF14 TNFRSF1B TNFRSF21 TNFSF13 TRIM15 TRIM40 UBD UBE2L6 VPS9D1 ZBP1 ZNF267

Column: 41467_2023_39729_MOESM10_ESM.xlsx-SupplementaryData7-IFNGPDL1sub6; 41467_2023_39729_MOESM10_ESM.xlsx-SupplementaryData7-IFNGPDL1sub7
Caption: IFNγ stimulation uniquely upregulated canonical downstream elements, including IRF1, interferon regulatory factor, and PD-L1 (CD2**7**)  Supplementary Data 7
Genes (139): ABLIM2 ACP5 ACVR1 ADGRF1 ADRA1D ALDH1A1 ALG10 ANKRD7 ANXA1 APELA APOL1 ARL3 ARMC2 ASIP ATP6V1H C11orf58 C1QTNF3 C1orf21 CA8 CASD1 CASP14 CCDC71L CCN1 CD274 CD74 CDH11 CDK5RAP1 CDK5RAP2 CENPW CFAP20DC CHRM5 CLNK CLVS2 COL21A1 COLEC10 CPEB2 CYFIP2 DDIT4L DIPK2A DNMT3A DPF1 DPYS DRAP1 DYNC2I1 EFR3A EPHX2 EPM2A EYS FAR2 FREM2 GBP1 GLRA1 GNPDA2 GREB1L GSC HAND1 IGSF1 IL20RA INPP4B IRF1 IRX5 IZUMO3 JADE1 JAK2 KCNMB1 KCNN2 KDSR KIF18A KLF4 LAMA4 LARP1B LINGO2 LMO3 LRRTM3 LSM14B MAN2A1 MEF2C MEPE METAP2 MLH3 MOCS2 MOV10 MPP4 MSR1 MTHFS NCAM2 NEFH NPFFR2 NXNL2 PHLDA1 PIK3R1 PLA2G4D PLB1 PLCXD2 PLEKHA5 PPP3R2 PREP PSPC1 PTGIS PTK2B RAB3GAP2 RAVER2 RSPH9 RTTN S100A8 SAR1A SEC22B SHOC1 SLC13A1 SLC25A47 SLC27A2 SLC39A8 SLITRK1 SMPX SNX13 SPATS2L SPON1 STAT1 STAT3 STMN4 STX4 TENM2 THSD7B TMED10 TMEM72 TOMM20 TRIM44 TSEN2 TTC1 TTLL11 UBE2H UGT2B17 WBP1L WDFY3 WDR49 WNT16 WTAP ZC3HAV1 ZNF475
